Paper: PMC13668677
Gene lists read by software from the paper's tables and supplementary files (Rummagene). Names were converted to human gene symbols, whatever the organism studied; row order is not kept.

Column: 41591_2026_4585_MOESM4_ESM.xlsx-Supplementary_Table_1-Unnamed_4
Genes (6): BMPR2, MPDZ, PAH, PTPN11, SOS1, WT1

Column: 41591_2026_4585_MOESM4_ESM.xlsx-Supplementary_Table_7-Supplementary_Table_7_List_of_110_autosomal_DNA-damage_repair_DDR_genes
Genes (108): APEX1, APLF, BRCA1, BRCA2, BRIP1, CCNH, CDK7, DCLRE1C, DDB1, DDB2, DMC1, EME1, EME2, ERCC1, ERCC2, ERCC3, ERCC4, ERCC5, ERCC6, ERCC8, FAAP20, FAAP24, FAN1, FANCA, FANCC, FANCD2, FANCE, FANCF, FANCG, FANCI, FANCL, FANCM, GEN1, GTF2H1, GTF2H2, GTF2H3, GTF2H4, GTF2H5, LIG1, LIG3, LIG4, MBD4, MLH1, MLH3, MMS19, MNAT1, MPG, MRE11, MSH2, MSH3, MSH4, MSH5, MSH6, MUS81, MUTYH, NBN, NEIL1, NEIL2, NEIL3, NHEJ1, NTHL1, OGG1, PALB2, PARP1, PARP2, PARP3, PMS1, PMS2, PNKP, POLB, POLD1, POLE, POLG, POLK, POLL, POLM, PRKDC, RAD23A, RAD23B, RAD50, RAD51, RAD51B, RAD51C, RAD51D, RAD52, RAD54B, RAD54L, RBBP8, RDM1, RPA1, RPA2, RPA3, SLX1A, SLX1B, SLX4, SMUG1, TDG, UNG, UVSSA, XAB2, XPA, XPC, XRCC1, XRCC2, XRCC3, XRCC4, XRCC5, XRCC6

Column: 41591_2026_4585_MOESM4_ESM.xlsx-Supplementary_Table_15-Supplementary_Table_15_List_of_46_known_congenital_heart_disease_CHD_genes
Genes (46): ACTB, ADNP, ANKRD11, ASXL1, BRAF, CDK13, CIROZ, DYRK1A, FBN1, FLT4, FOXC2, GATA4, GATA6, GDF1, GJA1, JAG1, KDR, LRP1, LZTR1, MYH6, MYH7, MYRF, NKX2-5, NODAL, NOTCH1, NOTCH2, PACS1, PRDM6, PTEN, PTPN11, RAF1, RBFOX2, RIT1, RPL5, SHOC2, SMAD2, SMAD6, SMC3, SOS1, SOS2, TAB2, TBX1, TBX5, TSC1, ZEB2, ZIC3
